Gene lists read by software from the paper's tables and supplementary files (Rummagene). Names were converted to human gene symbols, whatever the organism studied; row order is not kept.

Genes (22): CR2, MSH5, TNFRSF4, PLCG2, RAC2, KMT2C, IRF2BP2, LRBA, PRKCD, MSH2, NFKB2, CD19, ATP6AP1, TNFRSF1A, PTEN, CLEC16A, PIK3R1, STAT3, IKZF1, DOCK8, PIK3CD, VAV1
Column: fimmu-13-937872.nxml--Gene_symbol
Caption: of genetic alterations in the CVID-associated gene set. Sixteen pairs presented statistical significance co-occurrence (**Table 5**)  Co-occurrence of mutations in the analyzed population calculated by the odds ratio method in cBioPortalPMS2PTENPLCG2SH3KBP1DOCK8MSH5OR10X1TNFSF13TNFSF12

Genes (22): TNFSF13, SH3KBP1, SLC25A5, CD84, NOD2, TNFRSF13B, CTLA4, TNFRSF13C, TNFSF12, NFKB1, ACOT4, ARHGEF1, MS4A1, STXBP2, MOGS, TNFSF11, IL10RA, TNFRSF11A, PMS2, OR10X1, TRNT1, FCGR2A
Column: fimmu-13-937872.nxml--Gene_symbol_1

Paper: PMC9390007
